Paper: PMC5009311
Source: Rummagene, which extracts columns of genes from supplementary tables. Genes are given as human symbols even where the study used another organism, and not in the table's order.

Column: srep32580.nxml--Gene_Ontology
Caption: differentially expressed proteins in broiler chickens after (-)-HCA supplementation, and images of the representative **2**  Differentially-expressed proteins in cytoplasm of liver in broiler chickens with (-)-HCA treatment identified by PMF query$2000 mg/KgPDXKPGKARHGDIAALBGARTADSLANXA5MAT1AHBG2ME1TPI1PFASBHMTPAHPCBD1HMGCS2CMBLBPNT1GNMTCALRTSTECHS1GAMT
Genes (22): BHMT, PDXK, CALR, ADSL, ALB, GAMT, TST, ECHS1, CMBL, PCBD1, MAT1A, PFAS, ANXA5, ARHGDIA, GART, PAH, GNMT, BPNT1, ME1, HMGCS2, TPI1, HBG2
